Paper: PMC10249941
Gene lists read by software from the paper's tables and supplementary files (Rummagene). Names were converted to human gene symbols, whatever the organism studied; row order is not kept.

Column: 41598_2023_Article_36567.pdf-1-Library; 41598_2023_Article_36567.nxml--Library
Caption: five different time points in culture were loaded for sequencing as specified in Table **2**  A 10× Genomics sample loading and library informationG1G2G3G4G5G6G7G8G9
Genes (6): C6orf47, PRB3, GPANK1, MSH5, CLIC1, BAG6
